Paper: PMC11608303
Gene lists read by software from the paper's tables and supplementary files (Rummagene). Names were converted to human gene symbols, whatever the organism studied; row order is not kept.

Column: IJE2024-8820697.nxml-Table_3-Gene_name
Genes (8): RAB37, ADA, CUL3, BEGAIN, ZNF529, BCAS3, RAB3GAP2, RNASET2
